Paper: PMC12607061
Gene lists read by software from the paper's tables and supplementary files (Rummagene). Names were converted to human gene symbols, whatever the organism studied; row order is not kept.

Column: 40246_2025_Article_844.nxml-Table_1-Disease
Genes (13): GANAB, ALG8, DNAJB11, CYS1, ALG5, ALG9, PKD1, PMM2, NEK8, DZIP1L, PKD2, ALG6, IFT140
